Paper: PMC10129169
Gene lists read by software from the paper's tables and supplementary files (Rummagene). Names were converted to human gene symbols, whatever the organism studied; row order is not kept.

Column: cm9-136-707-s009.xlsx-Supplementary_Table_8-Unnamed_2
Caption: Supplemental Digital Content
Genes (14): EFNB1, PDGFD, INHBA, BMP5, COL4A5, WNT2, VEGFA, GDF15, SEMA4D, PTN, COL9A1, DLL1, WNT4, NRG1

Column: cm9-136-707-s009.xlsx-Supplementary_Table_8-Unnamed_3
Caption: Supplemental Digital Content
Genes (20): SDC4, SDC1, PDGFRB, TGFBR2, ALK, EPHB3, ERBB3, NOTCH1, CD44, NOTCH4, FLT1, PLXNB2, EPHB2, KDR, PLXNB1, SDC3, EPHB4, NUCLEOLIN, SDC2, NOTCH3

Column: cm9-136-707-s010.xlsx-Supplementary_Table_9-Supplementary_Table_9_Up_regulated_genes_in_epithelial_cells_from_SMC_scRNA-seq_dataset
Caption: Supplemental Digital Content
Genes (155): ATP1B1, PHB1, PERP, OLFM4, CAMK2N1, PKP3, TM4SF1, MT1G, FERMT1, COX5A, MARCKSL1, DSTN, LMO7, LGALS3, PLA2G2A, PDZK1IP1, S100P, PRAP1, CDX1, TRIM31, ACTG1, ID1, NCOA7, S100A14, RPS18, TACSTD2, TSPAN1, GPRC5A, ARL14, SPINT2, FABP1, HMGA1, ASCL2, MDK, ATP5MC3, LRATD1, CKB, ELF3, CYC1, CD9, S100A16, STARD10, KRT20, AHCY, KRT18, DSP, TKT, ANXA4, GGH, RBCK1, PIGR, S100A10, SOX9, CDH17, PPA1, PPP1R1B, PRAC1, MGST1, CEACAM6, NDUFB9, TPM1, MPST, CLDN3, MISP, KRT19, ANXA2, DPEP1, SPINK1, SOX4, CEACAM5, EDN1, C19orf33, LGALS4, RAC1, FHL2, SFN, PHLDA2, SRI, CHMP4B, TFF3, PLPP2, NQO1, AGR2, PCBD1, FXYD3, IGFBP2, CYSTM1, EPCAM, FAM3D, MUC13, AGPAT2, GPX2, S100A6, MAL2, MT-CO2, MT-CO3, RND3, H2AJ, RAB25, RPS21, PRSS3, PPDPF, RRBP1, SCD, ALDOA, KRT8, UQCRQ, KLF5, CLDN7, MT-ND4, IFI27, AREG, CXCL1, TIMM13, RPL8, UQCRH, EPHA2, GPR15LG, SLC25A5, DSG2, SLC12A2, PDLIM1, EIF6, ETHE1, TNFRSF12A, SDC4, COX5B, PRDX5, ST14, TXN, MT-ND1, SLPI, CD24, TMEM141, GSTP1, TSPAN8, GDF15, LCN2, SMIM22, ASS1, PHGR1, RHOB, PDCD5, MMP7, TMEM54, GGCT, CDH1, HEBP2, CLDN4, LSR, TFF1, CDC42EP5, SERINC2, VIL1, AGR3

Column: cm9-136-707-s011.xlsx-Supplementary_Table_10-Supplementary_Table_10_Upregulated_genes_in_epithelial_cells_of_SMC_scRNA-seq_dataset_located_on_chromosome_13_and_20
Caption: Supplemental Digital Content
Genes (15): SLPI, RPS21, LMO7, AHCY, CHMP4B, FERMT1, RRBP1, PPDPF, RBCK1, EIF6, ID1, DSTN, OLFM4, KLF5, SDC4
